Paper: PMC8480364
Source: Rummagene, which extracts columns of genes from supplementary tables. Genes are given as human symbols even where the study used another organism, and not in the table's order.

Column: sj-xlsx-1-ccx-10.1177_1073274820976665.xlsx-Sheet1-Supplementary_Table_1_Eight_gene_sets_of_DDR-related_pathways_downloaded_from_MSigDB
Caption: Supplemental Material, sj-xlsx-1-ccx-10.1177_1073274820976665 - Alterations in TP53 Are a Potential Biomarker of Bladder Cancer Patients Who Benefit From Immune Checkpoint Inhibition  Click here for additional data file
Genes (19): APEX1, OGG1, TDG, POLD2, PCNA, POLB, MPG, POLD3, XRCC1, LIG1, LIG3, CCNO, MUTYH, MBD4, SMUG1, NTHL1, FEN1, POLD1, POLD4

Column: sj-xlsx-1-ccx-10.1177_1073274820976665.xlsx-Sheet1-Unnamed_1
Genes (22): XRCC4, BRCA2, TDP1, MDC1, BRIP1, ATM, NBN, XRCC6, LIG4, XRCC5, MRE11, BRCA1, TP53BP1, RPA1, LIG1, RAD51, RPA2, H2AX, RAD50, RPA3, RAD52, PRKDC

Column: sj-xlsx-1-ccx-10.1177_1073274820976665.xlsx-Sheet1-Unnamed_2
Genes (21): BRCA2, FANCF, FANCM, ATM, FAAP100, FANCB, UBE2T, FANCE, RPS27A, ZBTB32, USP1, BRCA1, FANCC, UBA52, ATR, FANCL, FANCG, FAAP24, FANCA, PALB2, FANCD2

Column: sj-xlsx-1-ccx-10.1177_1073274820976665.xlsx-Sheet1-Unnamed_3
Genes (34): LIG1, NBN, RAD54B, BRCA1, RAD52, RAD51C, RAD50, BLM, BRCA2, POLD4, MRE11, RAD54L, POLD2, ATM, XRCC3, POLD1, RAD51D, RPA4, BRIP1, RAD51B, RPA1, H2AX, MUS81, SSBP1, RPA3, TP53BP1, TOP3B, EME1, RPA2, TOP3A, XRCC2, RAD51, MDC1, POLD3

Column: sj-xlsx-1-ccx-10.1177_1073274820976665.xlsx-Sheet1-Unnamed_4
Genes (23): MSH3, POLD1, LIG1, EXO1, POLD4, RPA2, RFC5, SSBP1, RPA1, MSH6, RPA4, MSH2, RFC1, POLD2, RFC3, MLH1, PCNA, RFC4, PMS2, RFC2, POLD3, MLH3, RPA3

Column: sj-xlsx-1-ccx-10.1177_1073274820976665.xlsx-Sheet1-Unnamed_5
Genes (48): POLR2G, XPC, RFC4, POLD4, GTF2H2, CCNH, ERCC4, XAB2, POLE, POLR2H, POLR2K, XPA, GTF2H3, POLR2J, POLR2E, DDB1, CDK7, POLD2, POLR2C, POLD1, POLD3, POLR2L, ERCC6, PCNA, RFC3, POLR2B, RPA3, ERCC3, DDB2, POLR2A, GTF2H4, ERCC2, POLE2, POLR2F, MNAT1, RAD23B, RPA1, ERCC1, RFC2, POLR2D, ERCC5, TCEA1, ERCC8, GTF2H1, RFC5, LIG1, RPA2, POLR2I

Column: sj-xlsx-1-ccx-10.1177_1073274820976665.xlsx-Sheet1-Unnamed_6
Genes (13): LIG4, DCLRE1C, DNTT, XRCC6, FEN1, POLL, RAD50, XRCC4, PRKDC, POLM, XRCC5, NHEJ1, MRE11

Column: sj-xlsx-1-ccx-10.1177_1073274820976665.xlsx-Sheet1-Unnamed_7
Genes (34): PCBP1, HNRNPDL, HMGB2, PURA, ERCC1, RAD51AP1, MSH3, SUB1, TERF2IP, HNRNPA1, POT1, RPA1, PMS2, PURB, TREX1, HNRNPA2B1, XPC, YBX1, ERCC4, RAD51, RPA2, RAD23B, RPA4, MSH2, MLH1, RBMS1, TERF2, TP53, RAD23A, IGHMBP2, RPA3, WBP11, ERCC5, FUBP1

Column: sj-xlsx-1-ccx-10.1177_1073274820976665.xlsx-Sheet1-Unnamed_8
Genes (144): RPA2, GTF2H1, POLE2, SUB1, TERF2, FEN1, EME1, MUS81, FANCE, PURA, TDP1, FANCA, XPC, CCNH, TERF2IP, DNTT, ERCC5, XAB2, PURB, ERCC3, FANCL, FUBP1, LIG1, RAD51, ERCC8, FANCD2, MSH3, POLD1, UBE2T, TDG, WBP11, RAD54B, BRCA2, PRKDC, FANCB, SSBP1, MBD4, RPA4, RAD51AP1, FANCM, GTF2H3, POLM, GTF2H2, POLR2J, TREX1, ERCC6, POLR2I, POT1, POLE, POLL, RPS27A, FANCC, CDK7, NBN, POLR2D, RFC2, RFC5, BLM, POLR2F, OGG1, RFC3, TP53, PALB2, ERCC1, POLR2C, BRIP1, MSH6, RAD54L, ERCC4, RPA3, PCNA, HMGB2, ERCC2, PCBP1, RBMS1, FAAP24, MNAT1, ATR, POLD4, H2AX, XRCC1, TOP3A, BRCA1, ZBTB32, POLR2E, XRCC6, XRCC3, MRE11, MDC1, USP1, FANCG, POLR2K, POLR2A, XRCC5, XPA, PMS2, TCEA1, RAD23B, HNRNPA1, MLH1, SMUG1, CCNO, LIG4, MPG, POLB, HNRNPDL, POLR2L, HNRNPA2B1, RFC1, POLD2, POLR2H, IGHMBP2, RAD51D, POLR2G, FANCF, RAD51B, TP53BP1, RAD50, RAD23A, TOP3B, DCLRE1C, XRCC2, APEX1, MLH3, RAD51C, POLR2B, NTHL1, XRCC4, FAAP100, RAD52, GTF2H4, RFC4, RPA1, ATM, EXO1, MUTYH, DDB1, LIG3, UBA52, DDB2, NHEJ1, YBX1, POLD3, MSH2
